Paper: PMC9922063
Gene lists read by software from the paper's tables and supplementary files (Rummagene). Names were converted to human gene symbols, whatever the organism studied; row order is not kept.

Column: biol-2022-0562.nxml--Gene_name
Caption: a well-known cell cycle-related AURKA, was among the top 10 most significantly downregulated genes (**Table 1**)  Top 10 overlapping down-regulated differentially expressed genes of LN229 and T98G cellsHIST1H2AGAC233968.1PI15KIF20APLK1CENPEAURKACENPANEK2P2RX7
Genes (9): AURKA, CENPA, CENPE, H2AC11, KIF20A, NEK2, P2RX7, PI15, PLK1
